Paper: PMC10264570
Gene lists read by software from the paper's tables and supplementary files (Rummagene). Names were converted to human gene symbols, whatever the organism studied; row order is not kept.

Column: Table_1.xlsx-Supplementary_Table_S2-Supplementary_Table_2_List_of_69_inborn_errors_of_immunity-associated_genes_not_included_in_the_next-generation_sequencing_gene_panels
Caption: Republic of Korea including 4,894 genes related to human genetic diseases, including IEI ( **Supplementary Table S1**)  Click here for additional data file
Genes (65): ARHGEF1, ATG4A, BCL10, C2orf69, C8G, CD28, CFHR4, COPG1, CRACR2A, CTNNBL1, CYBC1, DCLRE1A, DCLRE1B, DEF6, ELF4, FCHO1, FCN3, FPR1, HCK, IFNAR1, IFNG, IKZF2, IKZF3, IL18BP, IL2RB, IL6R, IRAK1, ITPKB, LCP2, LSM11, MAN2B2, MAP1LC3B2, MAPK8, MASP2, MCM10, MYSM1, NCKAP1L, NCOR2, NFAT5, NFKBIB, NOS2, ORAI1, PDCD1, PIK3CG, POLD2, POLR3C, POLR3F, POU2AF1, PSMG2, REL, RFWD3, RHOG, SASH3, SH3KBP1, SLC39A7, SMARCD2, SOCS1, SRP54, SYK, TBX21, TLR7, TLR8, TNFRSF13C, TNFSF13, ZNFX1

Column: fimmu-14-1178582.pdf-4-Gene
Genes (11): BTK, GATA2, IL10RA, IL2RG, NRAS, PRF1, SH2D1A, STAT3, TET2, UBA1, UNC13D
